Paper: PMC7789158
Source: Rummagene, which extracts columns of genes from supplementary tables. Genes are given as human symbols even where the study used another organism, and not in the table's order.

Column: 12872_2020_Article_1775.nxml--Gene
Caption: sterile water and quantified by NanoDrop2000 ultraviolet spectrophotometry at 260 nm/280 nm (A260/A280 in **1**)  The primer sequences applied in our studyTGF-β1TNF-αIL-6IL-1βBAFFβ-actinCOL1A1COL3A1TIMP-1MMP-9
Genes (6): COL1A1, COL3A1, IL6, MMP9, TIMP1, TNFSF13B
